Paper: PMC10140150
Gene lists read by software from the paper's tables and supplementary files (Rummagene). Names were converted to human gene symbols, whatever the organism studied; row order is not kept.

Column: 41408_2023_840_MOESM5_ESM.xlsx-raw_protein_MS1_counts-GeneSymb
Caption: spectral counts of all identified proteins
Genes (1897): A1BG, A2M, AARS1, ABCB10, ABCE1, ABCF1, ABHD10, ABHD14B, ABHD5, ABI3BP, ABRACL, ACAA1, ACAA2, ACAD9, ACADM, ACADVL, ACAN, ACAT1, ACBD4, ACLY, ACO1, ACO2, ACOT11, ACP1, ACP5, ACSL1, ACTA2, ACTB, ACTBL2, ACTC1, ACTG1, ACTN1, ACTN2, ACTN4, ACTR1A, ACTR1B, ACTR2, ACTR3, ADGRE5, ADGRG3, ADH1B, ADH1C, ADH5, ADIRF, ADK, ADPGK, ADSL, ADSS2, AEBP1, AFM, AGL, AGT, AHCY, AHNAK, AHSA1, AHSG, AHSP, AIF1, AIFM1, AIMP2, AIP, AK1, AK2, AK3, AKAP12, AKAP9, AKR1A1, AKR1B1, AKR1C1, ALAD, ALB, ALDH16A1, ALDH18A1, ALDH1A1, ALDH1B1, ALDH1L2, ALDH2, ALDH6A1, ALDH7A1, ALDH9A1, ALDOA, ALDOC, ALG1, ALG2, ALPL, ALYREF, AMBP, AMOTL1, AMPD3, ANG, ANGPTL2, ANGPTL5, ANK1, ANKRD18A, ANKRD53, ANKRD65, ANO5, ANP32A, ANP32B, ANP32E, ANPEP, ANXA1, ANXA11, ANXA2, ANXA3, ANXA4, ANXA5, ANXA6, ANXA7, AOC3, AP1G1, AP2A1, AP2A2, AP2B1, APBB1IP, APBB2, APCS, APEH, APEX1, API5, APMAP, APOA1, APOA2, APOA4, APOB, APOC1, APOC2, APOC3, APOD, APOE, APOH, APP, APRT, ARAP1, ARCN1, ARF1, ARF4, ARG1, ARHGAP1, ARHGAP20, ARHGDIA, ARHGDIB, ARHGEF2, ARID3B, ARL1, ARL6IP5, ARL8A, ARPC1B, ARPC2, ARPC3, ARPC4, ARPC5, ARPC5L, ASAH1, ASPH, ASPN, ASPRV1, ASS1, ATAD3C, ATG3, ATIC, ATL3, ATP1B3, ATP2A1, ATP2A2, ATP2A3, ATP5F1A, ATP5F1B, ATP5F1C, ATP5F1D, ATP5MF, ATP5PD, ATP5PO, ATP6V1A, ATP6V1B2, ATP6V1C1, ATP6V1D, ATP6V1E1, ATP6V1G1, ATP6V1H, AZGP1, AZU1, B2M, B4GALT3, BAG2, BANF1, BAX, BCAM, BCAS2, BCLAF1, BDH2, BGLAP, BGN, BID, BIN1, BLMH, BLVRA, BLVRB, BMP1, BMP8B, BPGM, BPI, BPIFA1, BSN, BTK, C19orf84, C1QA, C1QB, C1QBP, C1QC, C1QTNF3, C1QTNF5, C1R, C1S, C2, C3, C4A, C4B, C4BPA, C5, C6, C7, C8A, C8B, C8G, C9, CA1, CA2, CA3, CAB39, CACNA1A, CAD, CALD1, CALM3, CALML5, CALR, CALU, CAMK2D, CAMP, CAND1, CANX, CAP1, CAPG, CAPN1, CAPN2, CAPNS1, CAPRIN1, CAPZA1, CAPZA2, CAPZB, CARHSP1, CASP10, CASP14, CASQ1, CASQ2, CAST, CAT, CAV1, CAVIN1, CAVIN2, CAVIN3, CBR1, CC2D1A, CC2D2A, CCAR2, CCDC124, CCDC51, CCDC80, CCL18, CCP110, CCT2, CCT3, CCT4, CCT5, CCT6A, CCT7, CCT8, CD109, CD14, CD36, CD38, CD44, CD55, CD74, CD81, CD9, CDC37, CDC42, CDH1, CDK3, CDK5RAP3, CEACAM6, CEACAM8, CEP290, CES1, CFAP43, CFB, CFD, CFH, CFI, CFL1, CHAD, CHGA, CHID1, CHIT1, CHMP4B, CHST14, CILP, CILP2, CIRBP, CISD2, CKAP4, CKB, CKM, CLC, CLEC11A, CLEC3A, CLEC3B, CLIC1, CLIC4, CLPTM1, CLTC, CLU, CMA1, CMPK1, CNDP2, CNMD, CNN1, CNN2, CNOT1, CNPY2, COASY, COG3, COL10A1, COL11A1, COL11A2, COL12A1, COL14A1, COL15A1, COL16A1, COL18A1, COL1A1, COL1A2, COL21A1, COL22A1, COL28A1, COL2A1, COL3A1, COL4A1, COL4A2, COL5A1, COL5A2, COL5A3, COL6A1, COL6A3, COL8A1, COL8A2, COL9A1, COL9A2, COMMD9, COMP, COMT, COPA, COPB1, COPB2, COPE, COPG1, COPS3, COPZ1, COQ8A, CORO1A, CORO1B, CORO1C, CORO7, COTL1, COX4I1, COX5A, COX7A2, CP, CPA3, CPAMD8, CPB2, CPN1, CPN2, CPNE1, CPNE3, CPOX, CPT1A, CPVL, CPZ, CRABP2, CREG1, CRIP2, CROCC, CRP, CRTAC1, CRTAP, CRYAB, CRYZ, CS, CSDE1, CSE1L, CSK, CSN3, CSNK1A1, CSNK2A1, CSRP1, CSRP3, CST3, CSTA, CSTB, CTHRC1, CTNND1, CTSB, CTSC, CTSD, CTSF, CTSG, CUL4A, CUTA, CXCL12, CYB5B, CYB5R1, CYB5R3, CYBB, CYC1, CYCS, CYFIP1, CYRIB, CYTL1, DAD1, DARS1, DARS2, DBI, DBNL, DCAF8L2, DCD, DCLK1, DCN, DCPS, DCTN1, DCTN2, DCXR, DDAH2, DDB1, DDI2, DDIT3, DDOST, DDRGK1, DDT, DDX1, DDX17, DDX39A, DDX39B, DDX3X, DDX5, DECR1, DEFA3, DEPDC5, DERA, DERL1, DES, DHRS7, DHX15, DHX29, DHX9, DIAPH1, DIDO1, DKC1, DLAT, DLD, DLST, DMKN, DMP1, DNAJA2, DNAJB11, DNAJC13, DNAJC8, DNM1L, DNM2, DNPH1, DPM1, DPP3, DPP4, DPP7, DPT, DPYSL2, DPYSL3, DRG1, DSC1, DSC3, DSG1, DSP, DSTN, DUSP19, DUT, DYNC1H1, DYNC1I2, DYNLRB1, ECH1, ECHS1, ECI1, ECM1, ECM2, ECRG4, EDIL3, EEF1B2, EEF1D, EEF1E1, EEF1G, EEF2, EFEMP1, EFEMP2, EFHD2, EFTUD2, EHD1, EHD2, EHD4, EIF1, EIF1AX, EIF2AK2, EIF2S2, EIF3A, EIF3CL, EIF3D, EIF3E, EIF3F, EIF3G, EIF3I, EIF3L, EIF3M, EIF4A1, EIF4A2, EIF4A3, EIF4G1, EIF4G2, EIF4H, EIF5, EIF5A, EIF6, ELANE, ELAVL1, ELN, EMC1, EMILIN1, ENO1, ENO2, ENO3, ENPEP, ENPP1, ENPP2, ENTPD3, EPB41, EPB41L2, EPB42, EPHX1, EPPK1, EPRS1, EPX, ERAP1, ERAP2, ERGIC1, ERH, ERLIN2, ERO1A, ERP29, ERP44, ESD, ESRRB, ESYT1, ETAA1, ETF1, ETFA, ETFB, ETHE1, EZR, F10, F12, F13A1, F2, F7, F8A1, F9, FABP3, FABP4, FABP5, FAH, FAM114A2, FAM120A, FAM13C, FAM180A, FAM186A, FAM3A, FAM3C, FARSA, FARSB, FASN, FAU, FBL, FBLN1, FBLN2, FBLN7, FBN1, FBP1, FCN1, FERMT2, FERMT3, FGA, FGB, FGD6, FGFBP2, FGFR1, FGG, FH, FHL1, FIS1, FKBP10, FKBP11, FKBP1A, FKBP2, FKBP4, FKBP9, FLG, FLG2, FLNA, FLNB, FLNC, FLOT1, FLOT2, FMOD, FN1, FNDC1, FRY, FRZB, FSCN1, FSIP2, FTH1, FTL, FUBP1, FUCA1, FUS, FYTTD1, G3BP1, G6PD, GAA, GAK, GANAB, GAPDH, GARS1, GART, GAS6, GATD3, GBE1, GBP1, GC, GCA, GCN1, GDI2, GET3, GFPT1, GGCT, GGH, GGT5, GIGYF2, GIMAP4, GIPC1, GLG1, GLO1, GLOD4, GLRX, GLRX3, GLTP, GLUD1, GLUL, GM2A, GMDS, GMFG, GMPPA, GMPS, GNAI1, GNAI2, GNAI3, GNAQ, GNAS, GNB1, GNB2, GNG12, GOLGA2, GOLT1B, GOT1, GOT2, GP1BA, GP1BB, GP5, GPD1, GPI, GPNMB, GPX1, GPX3, GRB2, GRHPR, GSDMA, GSN, GSR, GSS, GSTK1, GSTM2, GSTM3, GSTM5, GSTO1, GSTP1, GSTT1, GTF2I, GUK1, GUSB, GYPA, GYS1, H1-0, H1-10, H1-2, H1-3, H1-4, H1-5, H2AC14, H2AC20, H2AC21, H2AC6, H2AX, H2AZ2, H2BC14, H2BC21, H3-3A, H3-7, H3C1, H3C15, H4C1, HADH, HADHA, HADHB, HAL, HAPLN1, HBA1, HBB, HBD, HBE1, HBG1, HBG2, HBM, HCFC1, HCLS1, HDDC3, HDGF, HDLBP, HEBP1, HEBP2, HEXA, HEXB, HHIPL2, HIBADH, HIBCH, HINT1, HINT2, HK1, HK3, HLA-A, HLA-B, HLA-C, HLA-DPB1, HLA-DRA, HLA-G, HM13, HMBS, HMGB1, HMGB2, HMGN2, HMOX1, HNMT, HNRNPA0, HNRNPA1, HNRNPA2B1, HNRNPA3, HNRNPAB, HNRNPC, HNRNPD, HNRNPDL, HNRNPF, HNRNPH1, HNRNPH3, HNRNPK, HNRNPL, HNRNPM, HNRNPR, HNRNPU, HNRNPUL1, HNRNPUL2, HP, HP1BP3, HPCA, HPR, HPRT1, HPX, HRG, HRNR, HSD17B10, HSD17B12, HSD17B4, HSP90AA1, HSP90AB1, HSP90B1, HSPA1A, HSPA2, HSPA4, HSPA5, HSPA6, HSPA8, HSPA9, HSPB1, HSPB2, HSPB6, HSPB7, HSPD1, HSPE1, HSPG2, HTRA1, HUWE1, HYOU1, IARS1, IBSP, ICAM3, IDE, IDH1, IDH2, IDH3A, IFITM5, IGF2, IGFALS, IGFBP1, IGFBP3, IGFBP5, IL17D, ILF2, ILF3, ILK, IMMT, IMPDH2, INF2, INSRR, INTS1, IPO5, IPO7, IPO9, IQGAP1, IQGAP2, ISG15, ISG20, ITGA1, ITGA2B, ITGAM, ITGAV, ITGB1, ITGB2, ITGB3, ITIH1, ITIH2, ITIH3, ITIH4, ITIH6, ITM2B, ITPA, JCHAIN, JTB, JUNB, JUP, KANK2, KARS1, KCNAB2, KCNH8, KCTD12, KCTD16, KDM6A, KERA, KHDRBS1, KHSRP, KLKB1, KNG1, KPLCE, KPNB1, KPRP, KREMEN2, KRT1, KRT10, KRT13, KRT14, KRT16, KRT17, KRT18, KRT19, KRT2, KRT23, KRT27, KRT3, KRT31, KRT33B, KRT34, KRT36, KRT4, KRT5, KRT6A, KRT6B, KRT6C, KRT7, KRT73, KRT75, KRT77, KRT78, KRT80, KRT82, KRT84, KRT85, KRT86, KRT9, KRTAP2-2, KTN1, LAMA4, LAMA5, LAMB2, LAMC1, LAMP1, LAMP2, LAMTOR1, LAP3, LARS1, LASP1, LBP, LBR, LCN1, LCN2, LCP1, LDHA, LDHB, LECT2, LFNG, LGALS1, LGALS3, LGALS3BP, LGALS7, LGMN, LIPE, LMAN1, LMAN2, LMNA, LMNB1, LMNB2, LMOD1, LONP1, LOX, LOXHD1, LPCAT1, LPP, LRG1, LRP1, LRPPRC, LRRC15, LRRC59, LSM14A, LSM5, LSM8, LSP1, LTA4H, LTF, LTO1, LUM, LYPLA1, LYPLA2, LYZ, LZTFL1, MACROH2A1, MAGOH, MAMDC2, MAN2A1, MAN2B1, MANF, MAP1B, MAP4, MAPRE1, MARS1, MAT2B, MATN3, MATN4, MATR3, MB, MCAM, MCM2, MCM3, MCM4, MCM6, MCM7, MCU, MDH1, MDH2, ME2, MEPE, MFAP4, MFGE8, MGAT1, MGLL, MGP, MIA, MIF, MMP13, MMP2, MMP3, MMP8, MMP9, MMRN1, MNDA, MOB1A, MOGS, MPHOSPH9, MPO, MPP1, MPST, MRC2, MSH2, MSN, MT-ATP6, MT-CO2, MTAP, MTCH2, MTDH, MTHFD1, MTPN, MUCL1, MVP, MX1, MXRA8, MYADM, MYBBP1A, MYBPC1, MYBPC2, MYDGF, MYH1, MYH10, MYH11, MYH14, MYH2, MYH3, MYH7, MYH9, MYL1, MYL11, MYL12A, MYL2, MYL3, MYL4, MYL5, MYL6, MYL9, MYLK, MYO10, MYO18A, MYO1B, MYO1C, MYO1D, MYO1E, MYO1F, MYO1G, MYO6, MYOC, MYOF, MYOM1, MYOM2, MYOM3, MYOZ1, MYOZ2, MZB1, NACA, NAGK, NAGS, NANS, NAP1L1, NAP1L4, NAPRT, NASP, NAXE, NBEA, NCAM1, NCBP2AS2, NCCRP1, NCF4, NCOA2, NCSTN, NDEL1, NDUFA10, NDUFA13, NDUFA5, NDUFA9, NDUFAF4, NDUFB10, NDUFB4, NDUFS1, NDUFS2, NDUFS3, NDUFS8, NDUFV1, NDUFV2, NEB, NEDD8, NES, NETO2, NEURL3, NEXN, NHERF1, NIBAN1, NIBAN2, NID1, NID2, NIN, NME1, NME2, NNMT, NNT, NONO, NOP56, NOP58, NOTCH4, NPAP1, NPEPPS, NPM1, NPM3, NPTX2, NSF, NUCB1, NUCB2, NUCLEOLIN, NUDT21, NUMA1, NUP214, NUP62, OAF, OAT, OBSCN, OGDH, OGN, OGT, OLA1, OLFM4, OLFML1, OLFML3, OMD, OPTN, ORM1, ORM2, OS9, OSTC, OSTF1, OTP, OTUB1, OXCT1, OXSR1, P3H1, P4HA1, P4HB, PA2G4, PABPC1, PABPC4, PABPN1, PACSIN2, PADI2, PADI4, PAFAH1B2, PAFAH1B3, PAICS, PALLD, PAMR1, PAPSS1, PARK7, PARP1, PARP14, PARVA, PARVB, PBDC1, PBXIP1, PC, PCBP1, PCBP2, PCK2, PCMT1, PCNA, PCOLCE, PCOLCE2, PCSK1, PCSK9, PCYOX1, PDCD4, PDCD5, PDCD6, PDCD6IP, PDE6A, PDGFRL, PDHA1, PDHB, PDIA3, PDIA4, PDIA5, PDIA6, PDK1, PDLIM1, PDLIM3, PDLIM5, PDLIM7, PDXK, PEA15, PEBP1, PECAM1, PEPD, PF4, PFDN5, PFKL, PFKM, PFN1, PGAM1, PGD, PGK1, PGK2, PGLS, PGLYRP2, PGM1, PGM2, PGM3, PGM5, PGRMC1, PGRMC2, PHB1, PHB2, PHEX, PHGDH, PHLDB1, PHOSPHO1, PHPT1, PICALM, PIGR, PIP, PIP4K2A, PITHD1, PKM, PKP1, PLA2G2A, PLBD1, PLCD1, PLCG2, PLD3, PLEC, PLEK, PLEKHO2, PLG, PLIN1, PLIN3, PLIN4, PLPBP, PLS3, PLTP, PML, PMPCB, PMVK, PNP, PODN, POF1B, POLR2D, PON1, POR, POSTN, POTEE, POTEF, PPA1, PPBP, PPIA, PPIB, PPIH, PPL, PPM1F, PPM1M, PPOX, PPP1CA, PPP1R3A, PPP1R7, PPP2CA, PPP2R1A, PPT1, PRAMEF18, PRCP, PRDX1, PRDX2, PRDX3, PRDX4, PRDX5, PRDX6, PRELP, PRG2, PRG4, PRH1, PRKACA, PRKACB, PRKAR1A, PRKAR2A, PRKAR2B, PRKCB, PRKCSH, PRKDC, PROC, PROCR, PROS1, PROZ, PRPF31, PRPF8, PRPS1, PRPSAP1, PRPSAP2, PRRC1, PRSS1, PRSS3, PRTN3, PRXL2A, PSAP, PSIP1, PSMA1, PSMA2, PSMA3, PSMA4, PSMA5, PSMA6, PSMA7, PSMB10, PSMB2, PSMB3, PSMB6, PSMB8, PSMB9, PSMC1, PSMC2, PSMC3, PSMC4, PSMC5, PSMC6, PSMD1, PSMD11, PSMD12, PSMD2, PSMD3, PSMD5, PSMD6, PSMD7, PSMD8, PSME1, PSME2, PSMF1, PSMG1, PSPC1, PTBP1, PTGDS, PTGES3, PTGIS, PTMA, PTPA, PTPN6, PTPRB, PTPRC, PTPRG, PTX3, PURA, PXDN, PYCARD, PYGB, PYGL, PYGM, QARS1, QSOX1, RAB10, RAB11B, RAB14, RAB1B, RAB21, RAB27B, RAB2A, RAB31, RAB3D, RAB44, RAB5B, RAB5C, RAB6A, RAB7A, RAB8B, RAC1, RAC2, RACK1, RAD23A, RAD23B, RAD50, RALB, RALY, RAN, RANBP1, RAP1B, RAP2B, RARRES2, RARS1, RBBP4, RBM26, RBM3, RBM39, RBMX, RBP4, RCN1, RCN3, RETN, RETSAT, RFTN1, RGPD1, RHAG, RHOA, RIMS2, RNASE2, RNASE3, RNASE4, RNASET2, RNH1, RNPEP, RO60, RPA1, RPA3, RPL10, RPL10A, RPL11, RPL12, RPL13, RPL13A, RPL14, RPL15, RPL17, RPL18, RPL18A, RPL19, RPL21, RPL22, RPL23, RPL23A, RPL24, RPL26, RPL27, RPL27A, RPL28, RPL3, RPL30, RPL31, RPL34, RPL35, RPL35A, RPL36, RPL38, RPL4, RPL5, RPL6, RPL7, RPL7A, RPL8, RPL9, RPLP0, RPLP1, RPLP2, RPN1, RPN2, RPRD1B, RPS10, RPS11, RPS12, RPS13, RPS14, RPS15, RPS15A, RPS16, RPS17, RPS18, RPS19, RPS2, RPS20, RPS21, RPS23, RPS24, RPS25, RPS26, RPS27L, RPS28, RPS3, RPS3A, RPS4X, RPS5, RPS6, RPS7, RPS8, RPS9, RPSA, RRAS, RRBP1, RSL1D1, RSU1, RTCB, RTN4, RTRAF, RUVBL1, RUVBL2, S100A1, S100A10, S100A11, S100A12, S100A13, S100A14, S100A16, S100A4, S100A6, S100A7, S100A8, S100A9, S100B, S100P, SAA1, SAA2, SACK1B, SACM1L, SAE1, SAMHD1, SAR1A, SAR1B, SARNP, SARS1, SBSN, SCAI, SCFD1, SCGB1D2, SCLY, SCRN1, SDCBP, SDHA, SDHB, SEC11A, SEC11C, SEC22B, SEC23A, SEC23B, SEC24A, SEC31A, SEL1L, SELENBP1, SELENOO, SEMA3B, SEMA4B, SEPTIN11, SEPTIN2, SEPTIN6, SEPTIN7, SEPTIN9, SERBP1, SERPINA1, SERPINA10, SERPINA3, SERPINA4, SERPINA5, SERPINA7, SERPINB1, SERPINB10, SERPINB12, SERPINB3, SERPINB4, SERPINB5, SERPINB6, SERPINB7, SERPINC1, SERPIND1, SERPINE2, SERPINF1, SERPINF2, SERPING1, SERPINH1, SET, SF1, SF3A1, SF3A3, SF3B1, SF3B3, SF3B4, SFN, SFPQ, SH3BGRL, SH3BGRL3, SH3GLB1, SH3GLB2, SHBG, SHMT2, SIRT3, SLC1A3, SLC1A4, SLC1A5, SLC20A2, SLC25A11, SLC25A12, SLC25A24, SLC25A3, SLC25A4, SLC25A6, SLC27A4, SLC29A1, SLC2A1, SLC2A14, SLC3A2, SLC44A1, SLC44A2, SLC4A1, SLC75A1, SLC8A3, SMAD2, SMARCC2, SMC6, SMCHD1, SMOC2, SMTN, SMU1, SNAP23, SNCA, SND1, SNRNP200, SNRNP70, SNRPA1, SNRPB, SNRPD1, SNRPD2, SNRPD3, SNRPE, SNRPG, SNX3, SNX6, SOD1, SOD2, SOD3, SORBS1, SORBS2, SOST, SPARC, SPATA25, SPCS2, SPCS3, SPN, SPP1, SPP2, SPR, SPTA1, SPTAN1, SPTB, SPTBN1, SPTBN5, SPTLC3, SQOR, SRGAP1, SRM, SRP14, SRP54, SRP68, SRP72, SRPRB, SRPX, SRPX2, SRSF1, SRSF10, SRSF2, SRSF3, SRSF6, SRSF7, SSB, SSBP1, SSC5D, SSR1, SSR4, SSRP1, STAT1, STIP1, STMN1, STOM, STOML2, STT3A, STT3B, STX7, SUB1, SUCLG1, SUCLG2, SULF2, SULT1A2, SUMF2, SUN2, SUPT16H, SURF4, SUSD2, SV2B, SYNCRIP, SYNE1, SYNE3, SYNE4, SYNGAP1, SYNM, SYNPO2, SYPL1, TAF5, TAGLN, TAGLN2, TALDO1, TAOK2, TAP1, TARDBP, TARS1, TBC1D1, TBX21, TBXAS1, TCIRG1, TCP1, TECR, TENT4A, TF, TFRC, TGFB1, TGFB1I1, TGFBI, TGM1, TGM2, TGM3, THBS1, THBS2, THBS4, THY1, THYN1, TIAL1, TIMP3, TINAGL1, TJP1, TKT, TLN1, TM9SF4, TMCO1, TMED10, TMED2, TMED5, TMED9, TMEM109, TMEM119, TMEM129, TMEM33, TMEM43, TMEM94, TMPO, TMSB10, TMSB4X, TMT1A, TMX1, TNC, TNFAIP2, TNFSF13, TNNC1, TNNC2, TNNI1, TNNT1, TNS1, TNS3, TNXB, TOLLIP, TOM1, TOMM20, TOMM70, TOP2B, TPD52, TPD52L2, TPI1, TPM1, TPM2, TPM3, TPM4, TPP1, TPR, TPSAB1, TPT1, TRA2B, TRAM1, TRAP1, TRIM23, TRIM28, TRIM33, TRIM51, TRIM7, TRIM72, TSN, TSPAN4, TSPO, TTC38, TTI2, TTR, TUBA1A, TUBA1B, TUBA4A, TUBAL3, TUBB, TUBB1, TUBB2B, TUBB3, TUBB4A, TUBB4B, TUBB6, TUFM, TWF2, TXN, TXNDC17, TXNDC5, TXNRD1, TYMP, U2AF1, UACA, UAP1, UBA1, UBA52, UBA6, UBE2I, UBE2K, UBE2L3, UBE2L6, UBE2N, UBE2V1, UBQLN1, UBR4, UFL1, UFM1, UGGT1, UGP2, UNC13D, UPRT, UQCRC1, UQCRC2, UQCRFS1, UQCRH, UROD, USO1, USP14, USP5, USP7, UTRN, UTS2, VARS1, VASN, VASP, VAT1, VBP1, VCAN, VCL, VCP, VDAC1, VDAC2, VDAC3, VILL, VIM, VIT, VPS13B, VPS13C, VPS26A, VPS35, VPS51, VTA1, VTN, VWF, WARS1, WASF2, WDFY3, WDR1, WNT11, XPNPEP1, XPO1, XPO7, XRCC1, XRCC5, XRCC6, YWHAB, YWHAE, YWHAG, YWHAH, YWHAQ, YWHAZ, ZG16B, ZMPSTE24, ZNF112, ZNF365, ZNF473, ZNF587B, ZNF74, ZW10, ZYX

Column: 41408_2023_840_MOESM5_ESM.xlsx-UP_IN_MGUS_CTRLS-IGKV2D-28
Caption: spectral counts of all identified proteins
Genes (43): AMBP, ANGPTL5, ARHGAP20, CASQ2, CHST14, CILP2, CMA1, COL16A1, COL4A2, COL5A3, COL6A2, COL8A2, CPB2, FHL1, GGCT, HSPB6, KRT6A, KRT6B, KRT73, LAMA5, LCN1, LFNG, MFAP4, MUCL1, MYADM, MYL4, MYOC, NCOA2, PCOLCE2, PDLIM3, PLTP, PRAMEF18, PRG4, PTGDS, S100A10, SERPINA5, SLC29A1, SMC6, SMTN, SV2B, SYNPO2, TIMP3, TNFSF13

Column: 41408_2023_840_MOESM5_ESM.xlsx-DOWN_IN_MGUS_CTRLS-APP
Caption: spectral counts of all identified proteins
Genes (104): ACP5, AHSG, AKAP12, ANO5, ARHGDIA, ARPC5L, ATP5PD, ATP6V1C1, BGLAP, BMP8B, C1QTNF3, CAPZA1, CD9, CHAD, CHID1, CNOT1, COL22A1, COPA, COPB2, CPZ, CUTA, CYCS, DDX1, DKC1, DUSP19, ECHS1, ECI1, EEF1E1, ENPP1, ENPP2, ERGIC1, ERH, F10, F2, F9, FARSA, FGFR1, FH, FKBP2, GARS1, GBP1, GOT2, GSTM2, HBG1, HINT2, HSP90B1, HUWE1, HYOU1, IFITM5, IGFBP5, ITGAV, KHDRBS1, KNG1, LMAN2, LOX, MATR3, MEPE, MMP2, MXRA8, MYDGF, MYO1B, MZB1, NACA, NAP1L1, NCAM1, NDUFAF4, NPM3, NPTX2, NUCB2, OGDH, OMD, PARP1, PARP14, PBXIP1, PDCD4, PDIA3, PDIA4, PDIA6, PHEX, PHOSPHO1, PLCD1, PROC, PROS1, PRXL2A, PSMC3, PSME1, RPL17, RPL4, RPN1, SEC23A, SERPINF1, SIRT3, SNRPA1, SPP2, SRPRB, STAT1, SUB1, TMEM129, TXNDC5, UAP1, VARS1, VTA1, WARS1, XPNPEP1
